Paper: PMC6819084 (part 2 of 2)
Gene lists read by software from the paper's tables and supplementary files (Rummagene). Names were converted to human gene symbols, whatever the organism studied; row order is not kept.

Column: elife-47013-supp2.xlsx-GWAS_mono-Mapped_genes
Genes (240): ABO, ACAP1, ACKR1, ACKR2, ACOXL, ACVRL1, ADAMTS4, ADGRF5, ADO, AHI1, AKAP13, ANAPC10, ANKRD55, APBB1IP, ARID1A, ARID1B, ARRDC2, ARVCF, ATXN2, BACH2, BAZ1A, BAZ2B, BBC3, BCL2, BCL2A1, BCL2L11, C3, CAPN3, CCDC69, CCL2, CCND3, CCR2, CCR3, CCRL2, CD300LF, CD52, CD69, CDH23, CDK6, CDX2, CDYL2, CEBPA, CECR2, CFAP206, CHD7, CHD9, CHSY1, CLEC4M, CMKLR1, CNN2, COL4A1, COQ2, COX5A, CREB5, CRYBG2, CSF1, CSF1R, CSF3, CSF3R, CSNK1G1, CTDP1, CX3CR1, CXCL2, CXCL6, CXCR1, CXCR2, CXCR4, DARS1, DDX39B, DEFA5, DEFB1, DEFB136, DMRTA1, DOCK10, DPP8, DUSP14, EBF1, EHD4, EIF4E3, EMID1, ENSA, EPS15L1, ERF, ERG, ETS1, EVI5, FADS1, FCGR2B, FLT3, FOXO1, FRAT1, GCNT2, GGT5, GLG1, GLMN, GNA12, GNA15, GPR35, GSDMB, GYPA, HBS1L, HLA-B, HLA-C, HLA-DPB1, HLX, HNRNPA1, IFITM2, IKZF1, IL17RA, IL6R, INPP5E, IRF8, ITGA4, JAML, JMJD1C, KCNN4, KDELR2, KDM4B, KDM6B, KIF3B, KIT, KLRC1, KSR1, LPP, LRRC37A, LSM4, LSP1, LTBR, LYZ, MARK3, MARK4, MAST1, MEAK7, MFSD2B, MYLK2, MYO16, MYO1G, NAIF1, NBPF4, NEK6, NFE2, NFIX, NFKB1, NFKBIE, NHERF1, NINJ2, NKX2-3, NLRP12, NOL4L, NOS1AP, NOSTRIN, NPDC1, OSER1, PAK2, PAN3, PBX4, PCGF3, PDGFRB, PEDS1, PIGL, PIK3AP1, PIK3CD, PLAUR, PLCB1, PNKD, POC1B, PPOX, PPP2R3C, PREX2, PRKDC, PROK2, PRR13, PRTFDC1, PSG1, PTGR1, PTPN1, RAB29, RAB37, RASA2, RBMS1, RCBTB1, RIN3, RPAP2, RPN1, RREB1, RRP12, S100A12, S1PR3, S1PR4, SCD5, SCUBE3, SERTAD2, SETD2, SF3B5, SFPQ, SH2B3, SH2D3C, SIGLEC9, SLC22A4, SLC25A24, SLC2A1, SLC41A1, SLC7A8, SMG6, SPMIP7, SSBP4, SSH2, STXBP6, TBC1D14, TCF7L2, TENT5A, TENT5C, THRB, TNFRSF13B, TNFRSF1A, TNFSF10, TNFSF14, TPX2, TREML2, TRPS1, TSPO, TSPOAP1, TTLL12, TUBD1, UBASH3B, UBE2V1, UBR2, UBXN2A, VARS1, VMP1, VN1R5, VSIR, WBP1L, ZBTB16, ZFAND2B, ZFAND6, ZMYM4, ZNF366, ZNF516, ZYG11A

Column: elife-47013-supp2.xlsx-GSEA_IL6STAT3-Unnamed_1
Genes (88): A2M, ACVR1B, ACVRL1, BAK1, C7, CBL, CCL7, CCR1, CD14, CD36, CD38, CD44, CD9, CNTFR, CRLF2, CSF1, CSF2, CSF2RA, CSF2RB, CSF3R, CXCL1, CXCL10, CXCL11, CXCL13, CXCL3, CXCL9, DNTT, EBI3, FAS, GRB2, HAX1, HMOX1, IFNAR1, IFNGR1, IFNGR2, IL10RB, IL12RB1, IL13RA1, IL15RA, IL17RA, IL17RB, IL18R1, IL1B, IL1R1, IL1R2, IL2RA, IL2RG, IL3RA, IL4R, IL6, IL6ST, IL7, IL9R, INHBE, IRF1, IRF9, ITGA4, ITGB3, JUN, LEPR, LTB, LTBR, MAP3K8, MYD88, OSMR, PDGFC, PF4, PIK3R5, PIM1, PLA2G2A, PTPN1, PTPN11, PTPN2, REG1A, SOCS1, SOCS3, STAM2, STAT1, STAT2, STAT3, TGFB1, TLR2, TNF, TNFRSF12A, TNFRSF1A, TNFRSF1B, TNFRSF21, TYK2

Column: elife-47013-supp3.xlsx-S3A-Supplementary_Table_3B_Human_adaptation_z-scores_for_IL6_IL6R_CEBP_CD34_myeloid_gene_module
Caption: all genes in our proposed IL6/IL6R/CEBP myeloid differentiation module (except CXCL10, Figure 7a and **Supplementary file 3**)  Human adaptation z-scores for IL6/IL6R/CEBP CD34 myeloid gene module and Gene set enrichment of Top500 human adaptation genes
Genes (27): CD14, CD34, CD38, CEBPA, CEBPB, CEBPD, CEBPE, CEBPG, CEBPZ, CXCL9, ELF1, IFNAR1, IL6, IL6R, IL6ST, IRF1, IRF8, KITLG, MT2A, OAS1, OAS2, SOCS1, SOCS3, SPI1, STAT1, STAT2, STAT3

Column: elife-47013-supp3.xlsx-S3B-Unnamed_1
Genes (480): A2ML1, AAR2, AATF, ABCA3, ABCA9, ACKR1, ACSF3, ACVR1, ADAMTS16, ADAMTS17, ADAMTS2, ADAP2, ADAT1, ADGRF1, ADGRG7, ADGRV1, ADRB1, AFG2B, AGO3, AHI1, AHNAK, AKAIN1, ALDH1A3, ALDH3B2, ALG13, AMER3, AMHR2, ANAPC13, ANKFY1, ANXA3, ANXA7, AP3M2, AP5M1, ARHGAP17, ARHGAP22, ARHGEF1, ARHGEF17, ARHGEF7, ARID5B, ARIH1, ARMC9, ARPC1A, ARPC1B, ASH1L, ATAD2, ATP1A1, ATRNL1, BAZ1A, BCAS3, BICC1, BORCS5, C21orf91, C2CD5, C4BPA, CAMTA1, CAPN6, CASP3, CATSPER3, CCDC178, CCDC181, CCND1, CCNF, CD9, CDC14B, CDH2, CDH26, CDH4, CDH9, CDIN1, CDK5RAP1, CDKN2A, CDPF1, CDYL, CELF4, CFAP58, CHCT1, CHN2, CHRNE, CHST5, CIITA, CLCN5, CLIC4, CLSPN, CNTN6, CNTNAP2, COL4A2, COL8A2, COLEC11, COMMD3, COX4I2, CPEB4, CPN2, CPNE4, CPPED1, CPS1, CPSF7, CREB5, CRH, CSNK1A1L, CSNK1D, CSTPP1, CTNNA3, CTTNBP2, CUBN, CWC27, CXCL13, CYB5R4, DACH1, DCAF7, DCX, DERA, DGKG, DGKK, DIRAS3, DKK2, DLGAP4, DNAH11, DNAJC1, DOCK2, DOCK8, DOK5, DPH5, DPP10, DPP3, DPP6, DST, DTHD1, EDAR, EHMT1, ELAVL4, EPHA6, EPHA7, EPHB2, EPHB6, EPS8, EPX, ERC1, ERN1, ETFDH, ETV7, EVC2, EXOC5, EXOC6B, EYA4, F5, FADS2, FAIM, FAM107B, FAM50B, FAP, FARP2, FEM1B, FGF10, FGF12, FGF14, FGFR2, FGR, FOXN3, FOXP1, FRMD1, FRMPD2, GABARAPL2, GAD2, GALNT13, GALNT5, GARIN1B, GBP7, GCA, GLI2, GLI3, GLRB, GMCL1, GNA13, GOLGB1, GON4L, GPAM, GPC5, GPC6, GPCPD1, GPKOW, GRB10, GRIA1, GRIK4, GRM4, GRM7, GRM8, GTF2E1, GUCA1C, GUCY2C, HADHA, HADHB, HDAC9, HDLBP, HECW1, HERC2, HLA-DPA1, HM13, HMCN1, HMG20B, HMGB1, HNRNPC, HPSE, HRH2, HS3ST2, HSD17B2, HUNK, HUWE1, ICAM2, ID1, IDH1, IFIH1, IFNL1, IFNLR1, IGSF11, IKZF2, IL1RAPL2, IL20RA, IL21, IL33, ILDR2, IPO11, IPO8, IQCH, ITGAE, JAKMIP1, JMJD1C, JPH4, KANK1, KANSL1L, KCNB2, KCNMA1, KCNQ5, KCNU1, KCTD16, KIAA0408, KLF5, KLHL31, KRTAP11-1, KYAT3, LACTBL1, LAMA1, LAMB4, LEPR, LGI1, LILRA3, LONP2, LPO, LRBA, LRCH1, LRIG1, LRIG2, LRRC37A3, LRRIQ1, LSAMP, LSM12, MAP3K5, MAP7D1, MAPK8IP1, MC1R, MCF2L2, MEOX1, METTL16, MITF, MKRN3, MMP26, MRAP2, MSR1, MTCL3, MTFR2, MXD1, MYADM, MYL9, MYLK, MYO16, MYO1C, MYO3B, MYOF, NADSYN1, NALF2, NARS2, NAV2, NEGR1, NKAIN2, NKX3-2, NME7, NR5A1, NRG1, NRG3, NRXN3, NSD1, NTM, NTNG1, NUDCD1, OCA2, OLFM1, OR1L1, OR1L6, OR52K1, PACS2, PAG1, PAK1IP1, PAQR3, PAQR8, PARD3, PARK7, PAWR, PDE7B, PDGFC, PDZD2, PGBD2, PHAF1, PHF21A, PIK3C2G, PITPNM2, PLA2G4A, PLAUR, PLXNA4, PMVK, PNLIPRP3, POLG2, POLN, POLR3A, PPARD, PPDPF, PPM1D, PRDM11, PRKAG3, PRUNE2, PSKH2, PSMB2, PTK6, PTPRD, PTPRK, PTPRO, PTPRT, PUS10, PWWP3B, PXMP2, RABGAP1, RABGAP1L, RADX, RALGAPB, RANBP3L, RASGEF1A, RASGEF1B, RB1, RBM38, RBPMS, RC3H1, RC3H2, RCBTB2, RFX2, RGS20, RHOJ, RHOT2, RIT2, RNF128, RNGTT, ROPN1L, ROR1, RPL38, RTTN, S1PR1, SAAL1, SALL1, SAMD4B, SATB1, SCAF4, SCAP, SCNN1B, SDR42E1, SEMA3E, SERPINA7, SGK1, SHC1, SHQ1, SHROOM4, SIAH3, SIGLEC7, SIL1, SLC20A2, SLC22A23, SLC24A3, SLC30A4, SLC30A9, SLC36A2, SLC7A1, SLC8A1, SLC9A1, SLC9A9, SLC9C2, SMARCC2, SMC6, SMURF2, SNRPN, SOFU1, SORCS1, SORCS2, SOST, SOX6, SP7, SPAG6, SPATA18, SPINK13, SPSB4, ST8SIA1, ST8SIA4, STAT5B, STK11IP, STK35, STRBP, STX8, SULT1C2, SYF2, SYNE3, SYT14, TAGAP, TARBP1, TBC1D19, TBC1D22A, TBC1D30, TBC1D4, TBC1D8B, TBX5, TCF4, TDP1, TENM1, TENM2, THEMIS, TIAM1, TIAM2, TIGD4, TJP1, TMEM132C, TMEM202, TMEM231, TMTC2, TMTC3, TNFRSF11B, TNFRSF21, TNFRSF9, TNFSF8, TNK2, TNS3, TPK1, TPX2, TRB, TRIM55, TRMT11, TSC2, TSC22D3, TSPAN18, TUBB2B, TWIST1, TXN, UBE2J2, UBN2, UFM1, ULK4, UNC5A, USP6NL, VAX1, VEGFC, VIM, VLDLR, VRK1, WNT8B, WWC3, XKR6, XPR1, XYLT1, YY1AP1, ZBTB14, ZBTB26, ZBTB7A, ZMYM4, ZNF503, ZNF516, ZNF609, ZNRF2

Column: elife-47013-supp1.xlsx-Uninf_1d-Genes
Caption: Figure 2—source data 1. Among several genes, we observed a significant enrichment of IL6 (**Supplementary file 1**)  Reactome Pathways analysis of Mtb-exposed and control CD34+ cell transcriptomes
Genes (52): ANK1, AOC2, AQP1, CD34, CDH10, CDK6, CHRDL1, CHRNA7, CTSV, DEFB108B, DIAPH3, EDA2R, EPHA4, FBLN1, FGF1, FGFR4, GDNF, GLP1R, HS6ST2, IGF1, IL12RB2, JADE1, KCNJ14, KCNMB4, KIF7, LDHAL6A, LEF1, LIPI, LRP2, MOCS1, MRPS6, MYH10, NEO1, NOX5, NPHP1, NTN1, OR2B2, OXGR1, PGA5, POLN, POLR1F, PRKCH, RBFOX2, RHOJ, SESN1, SLC44A3, SLC4A9, SNCAIP, TAF4, TERT, TRPV6, U2AF1

Column: elife-47013-fig6-data1.xlsx-Sheet1-Unnamed_1
Caption: Raw data from Figure 6
Genes (813): AAMDC, ABHD2, ABLIM1, ACAD11, ACADVL, ACOT7, ACP4, ACSL3, ACTR1A, ACVR1B, ADAMTSL5, ADAP2, ADAR, ADGRG1, ADPRH, ADPRS, AFF3, AGFG1, AGPAT3, AHNAK, AHSA1, AIFM1, AIM2, AKR1A1, ALCAM, AMACR, ANAPC16, ANG, ANKFY1, ANKRD22, ANXA4, AP1B1, AP1S1, APBA3, APEX1, APEX2, APOL2, APOL3, AQP9, AQR, ARAF, ARCN1, ARF4, ARGLU1, ARHGAP25, ARHGAP26, ARHGAP30, ARHGAP32, ARHGEF1, ARL15, ARL4C, ARMC8, ARMCX3, ARRDC2, ASAP1, ASCC2, ATE1, ATF5, ATG14, ATG4A, ATOX1, ATP6V1D, ATP6V1E1, ATP6V1H, AUTS2, AVL9, B3GNT5, B4GALNT4, B9D2, BAG3, BANP, BATF, BATF2, BCKDK, BCL10, BEST1, BKGD, BLK, BLOC1S2, BLZF1, BPGM, BRSK1, BTBD1, BUD13, BZW2, C12orf43, C1orf210, C1orf56, C2, C5orf15, C5orf22, C6orf47, CABIN1, CAMSAP1, CAPN15, CARD16, CARD6, CARMIL1, CASP10, CASP4, CASP9, CBL, CBLL1, CBR1, CCDC125, CCDC14, CCDC50, CCDC88C, CCL5, CCNB1IP1, CCND2, CD1E, CD2, CD2BP2, CD300C, CD3D, CD3E, CD68, CD69, CD79A, CD86, CD8A, CD96, CDC37, CDC42BPB, CDC42EP2, CDK2AP2, CDKN2B, CDPF1, CDYL2, CEP20, CEP350, CEP85L, CEPT1, CHMP2A, CHRNA2, CHTF8, CHTOP, CIAO2B, CLEC4E, CLK3, CMKLR2, CMPK2, CMTM7, CMTR1, CNTRL, COA3, COBLL1, COMMD5, COPA, COPB2, COX4I1, COX8A, CPPED1, CPT1A, CPXM1, CRK, CSNK1D, CSNK1E, CSNK2A3, CTNNA1, CUL1, CWC22, CXCR2, CXCR5, CXXC5, CYBA, DBNL, DBP, DCP2, DDRGK1, DDX19A, DDX50, DDX60L, DEFB1, DENND11, DENND1A, DERPC, DESI1, DFFA, DHRS12, DHRS13, DNA2, DNAJB12, DNAJC13, DNAJC5, DPP7, DPP8, DRAM1, DRD3, DSC2, DTNBP1, DUSP12, DUSP16, DYNLT1, DYRK2, EAF1, EDARADD, EEIG1, EFNA4, EHD1, EIF4E2, EIF4G2, ELOVL5, EMC1, EMC6, EMILIN2, EOLA1, EP300, EP400, ERGIC1, ERICH1, ERP27, ETS1, ETV7, EVI2B, EVI5L, EXO5, EXOC6, EXOC7, EXT1, FAM13B, FAM193B, FAM209A, FAM32A, FAM53B, FANCL, FBXL20, FBXO6, FBXW7, FCF1, FCGBP, FCGR2A, FCMR, FCRL3, FCRLA, FDXACB1, FGD3, FGFBP2, FGR, FKBP14, FKBP4, FLCN, FLOT1, FMC1, FMNL3, FNTB, FOXC1, FOXK1, FRAT2, FSD1, FXYD6, FYTTD1, GABBR1, GAK, GART, GATAD2B, GATC, GBGT1, GBP4, GCH1, GCLC, GDPD1, GFOD2, GGCT, GHRHR, GID8, GIMAP4, GIMAP5, GIMAP6, GIMAP8, GLG1, GLIPR1, GLIPR2, GLUL, GM2A, GMPR, GNA12, GNPDA1, GOSR2, GPBAR1, GPN2, GPR141, GPR183, GPT2, GPX8, GRIPAP1, GRK5, GRN, GSDMA, GTF2E2, GUCD1, GZF1, GZMA, GZMH, HACD3, HAVCR2, HEATR5A, HECTD3, HELZ2, HERC2, HEXIM2, HGSNAT, HINFP, HINT3, HK1, HMGB1, HMGN1, HNRNPAB, HNRNPM, HNRNPUL1, HOMER2, HOPX, HPCAL1, HPS6, HSPA4, HSPD1, IFI30, IFITM2, IFT27, IFT46, IFT52, IL10RB, IL15RA, IL27, ING2, INPP1, INTS14, INTU, IP6K1, IP6K2, ISY1, ITCH, ITFG2, ITGAX, ITGB2, ITSN1, JADE1, JAML, JHY, JUND, KANSL1, KAT5, KAT6A, KCNJ15, KCTD11, KDM2B, KIAA0930, KIAA1958, KLB, KLF12, KLLN, KYAT3, KYNU, L3MBTL3, LAMTOR2, LARP1B, LASP1, LAT, LBH, LCOR, LENG1, LHPP, LILRB3, LIX1L, LMNB1, LMOD3, LNPEP, LPP, LRG1, LRRFIP2, LRRK2, LSM10, LUC7L3, LYRM7, LZIC, MAD2L1BP, MAEA, MAGED2, MALT1, MANF, MAP3K20, MAP4K5, MAP7D1, MAP7D3, MAPK14, MAPKAPK5, MARCKSL1, MAX, MBOAT2, MCEMP1, MCRS1, MED8, METTL13, MEX3D, MFAP1, MIA3, MICB, MISP, MLKL, MLYCD, MMGT1, MN1, MOB1A, MOB3A, MOB3C, MON1B, MR1, MRPL1, MRPL17, MRPL22, MRPL27, MRPL35, MRPL49, MRPS30, MSRB1, MSRB2, MT1F, MT2A, MTARC1, MTCP1, MTMR1, MTMR10, MTNAP1, MTX3, MUC1, MUL1, MX2, MYCBP2, MYOF, N4BP2L2, NAB2, NAE1, NCF4, NCK2, NCKAP1L, NDST2, NDUFA2, NDUFA8, NDUFAF1, NDUFB6, NEU1, NFATC3, NFE2, NGRN, NHLRC4, NHSL2, NIBAN2, NIBAN3, NLRC4, NMT1, NOTCH2, NR3C1, NSF, NSMF, NT5DC1, NUP98, OAS1, OAS2, OASL, OCIAD2, OVCA2, P2RY13, PABIR2, PACSIN2, PANK3, PAQR7, PARD6A, PARP10, PARP14, PARP6, PARP9, PCBD2, PDE7A, PDE8B, PDGFC, PDIA6, PELO, PES1, PEX11B, PEX11G, PFKFB4, PGM1, PHAX, PHF11, PHF21A, PHIP, PHRF1, PHYH, PIAS4, PICALM, PIK3CG, PINX1, PITPNA, PITPNB, PJA1, PLAAT4, PLAC8, PLCB4, PLD3, PLEKHA2, PLEKHO1, PLIN3, PLSCR3, PNISR, PNN, POLB, POLD3, POLDIP3, POLE4, POLR1E, POLR1H, POLR2F, POMT1, PPARGC1B, PPFIA1, PPID, PPM1E, PPP1R15B, PPP1R18, PRDX5, PRKCH, PRR19, PRRC2A, PRRG4, PRRT2, PSEN1, PSENEN, PSMB10, PSMB6, PSMB8, PSMG1, PTGDR2, PTGS1, PYCARD, PYHIN1, R3HDM1, RAB11FIP1, RAB1A, RAB31, RAB35, RAB40B, RAB4B, RAB5IF, RAB7A, RABGGTB, RAD23B, RAI1, RALB, RANGAP1, RAP2A, RASSF5, RASSF6, RBBP7, RBCK1, RBM23, REPS2, RFTN1, RFWD3, RHBDD1, RHNO1, RIPK3, RMI2, RNASE4, RNASEL, RNF114, RNF121, RNF144A, ROMO1, ROPN1L, RPIA, RPL36AL, RPL37A, RPP21, RPRD2, RPS6KA2, RRBP1, RSAD1, RSU1, RTCB, RTL6, RTN1, RUNX1, RXRB, S100A11, S100A6, S100A8, S100PBP, S1PR1, S1PR5, SAMD4A, SAMD9, SAMD9L, SAMHD1, SAP30BP, SASS6, SBK1, SCAF11, SCAMP3, SCIMP, SCO1, SDCCAG8, SDF2, SDHAF2, SDHAF4, SDR39U1, SDSL, SEC14L1, SEC23B, SELL, SERPINB8, SERPINB9, SERPING1, SETD4, SETD6, SH3GLB1, SH3RF1, SIRAL1, SKAP1, SKP2, SLC11A2, SLC12A2, SLC12A8, SLC17A9, SLC25A10, SLC25A22, SLC25A28, SLC25A3, SLC25A4, SLC26A8, SLC27A3, SLC2A1, SLC2A6, SLC30A3, SLC31A2, SLC35E1, SLC38A1, SLC6A12, SLC7A1, SLC9A1, SLX4, SMAD7, SMCO4, SMPD1, SNRPB, SNX11, SNX20, SNX27, SOS2, SP140, SPAG9, SPG21, SPHK2, SPOUT1, SPRED1, SPRYD3, SPTLC1, SPTLC2, SQLE, SQOR, SRA1, SRPRA, SRRM2, SRSF3, SS18, SSBP3, ST3GAL2, ST6GAL1, STAC3, STAM2, STAT6, STIP1, STK38, STMN1, STRADA, STX17, STX2, STX3, STX5, STXBP5, SV2A, SV2B, SYNCRIP, SYNGR2, SZRD1, TACO1, TAF4B, TAP1, TAPBP, TARDBP, TATDN1, TBC1D2, TBC1D9B, TCERG1, TCF3, TCN2, TEKT2, TERF2IP, TES, TFIP11, TFRC, TGFBR3, TIMM29, TINF2, TIPARP, TIRAP, TJP2, TLR4, TLR5, TLR8, TM2D3, TM9SF1, TMBIM6, TMED1, TMEM115, TMEM127, TMEM140, TMEM150B, TMEM18, TMEM208, TMEM209, TMEM268, TMEM39A, TMEM41A, TMPO, TNFRSF14, TNFSF13B, TOM1, TOR1B, TOX2, TPD52L2, TRADD, TRAF3IP2, TRAF5, TRAFD1, TREML2, TRIM11, TRIM21, TRIM22, TRIM24, TRIM27, TRIM33, TRIM37, TSPAN13, TSPO, TSTD2, TTC3, TTC9C, TTI2, TUBGCP6, UBA7, UBAC2, UBE2L3, UBL5, UBQLN1, UBTD2, UBXN11, UFD1, UPF3A, UPP1, UQCRQ, URI1, USP13, USP14, VAMP2, VAMP5, VAMP8, VAPA, VGLL4, VIPAS39, VNN2, VPS72, VWA5A, VWA8, WARS1, WDR1, WDR33, WDR37, WDR59, WLS, WWP2, XAF1, XPO7, XPOT, XRCC4, YIPF1, YME1L1, YRDC, ZBP1, ZBTB4, ZBTB46, ZC3H3, ZCCHC14, ZCCHC7, ZDHHC5, ZFAND1, ZFYVE26, ZMAT2, ZNF112, ZNF2, ZNF20, ZNF318, ZNF398, ZNF438, ZNF598, ZNF641, ZNF653, ZNF69, ZNF74, ZNF789, ZNF791, ZNFX1, ZRSR2

Column: elife-47013-fig6-data1.xlsx-Sheet1-Unnamed_10
Caption: Raw data from Figure 6
Genes (10): ATF3, CD80, CTSH, IFIT5, IFITM3, MMP7, MT2A, OAS1, OAS2, OAS3

Column: elife-47013-fig7-data1.xlsx-Sheet1-Fig_7a
Caption: Raw data from Figure 7
Genes (27): CD14, CD34, CD38, CEBPA, CEBPB, CEBPD, CEBPE, CEBPG, CEBPZ, CXCL10, CXCL9, ELF1, IFNAR1, IL6, IL6R, IL6ST, IRF1, IRF8, KITLG, MT2A, OAS1, OAS2, SOCS1, SOCS3, STAT1, STAT2, STAT3
